Gene lists read by software from the paper's tables and supplementary files (Rummagene). Names were converted to human gene symbols, whatever the organism studied; row order is not kept.

Genes (344): STX11 PTAFR VAV1 CD40 TYMP IL2RG NLRC5 GBP1 FYB1 SPI1 RAC2 IL32 SLAMF6 TNFRSF9 NCF2 OAS3 LAMP3 TNFRSF17 CD48 IFIT2 ITGB2 EBI3 SCGB3A1 PLA2G2D COL9A3 CD7 IFI44 NCF1 POU2AF1 CCL4L2 TLR8 FCGR3A GZMM DOK2 CCR4 CTLA4 HLA-DQA2 LAX1 PIM2 EVI2B CD27 LILRB2 PDCD1LG2 IFNG PTPRC PLEK FOXP3 EOMES HLA-B CXCL11 SPN MS4A6A SIT1 CD40LG GIMAP2 ELAPOR1 HLA-DRA MARCO OAS2 KRT15 CCR8 MS4A1 HLA-DQB1 HLA-DMA PLA2G7 IFI6 OLR1 C1QA CYTIP TIGIT IRF8 CARD11 ICAM1 APOBEC3A IL7R NPY1R CCL5 SOX10 CD53 PRKCB CD52 MPEG1 TAGAP FAM3D HLA-DQA1 TENT5C CD8A PYHIN1 ACP5 TRAT1 SLC15A3 CRTAM CSF2RB CCR2 APOBEC3B IFITM1 IFIT3 STAT1 ACTG2 APOC1 CD3G CTSW WAS C16orf54 GPR174 GBP2 XAF1 HERC5 FPR3 TAP2 AIM2 APOL3 IL21R IFIH1 PSMB9 CCL8 HERC6 OR2I1 VCAM1 GZMA APOBEC3G HLA-DMB C3 CST7 CLEC7A CCR1 CLEC4E CD84 UBE2L6 ZNF683 CIITA SP140 CCL19 SERPINA1 TBX21 CD3E GZMK USP18 ADAMDEC1 CXCL10 TMEM150B IFIT1 IDO1 HCLS1 SLAMF1 ACSL5 ARHGAP9 CD79A GIMAP4 SLA2 ORM2 EPSTI1 CD74 CD274 TNFRSF1B CCL4 CD38 HLA-DOA COL2A1 PTPN7 CCL2 APOL6 IL10RA CSF1 SAMD9 NKG7 UBASH3A CD300LF SAMHD1 CCR7 HLA-C FASLG SRGN TNFSF13B FERMT3 SELL GPR171 IFI27 ICOS PARP14 HLA-DQB2 LTA MMP12 SNX10 PSMB8 SIGLEC10 LGALS3BP CD163 LTB ZBP1 ANKRD22 PPP1R1B PSMB10 S1PR4 KLHDC7B LGALS9 MX1 CD86 SH2D1A LCP2 TCN1 DAPP1 GIMAP7 IKZF3 CD3D COXFA4L3 SLA AQP9 HLA-F FCER1G LAG3 LAPTM5 C1S CXCR3 ITGAL RIGI IKZF1 RASAL3 ADA2 CCR5 AIF1 IL2RA SIRPG CTSS AOAH IRX1 IL4I1 SECTM1 ORM1 CXCL9 DTX3L TNFAIP2 TBC1D10C JAK3 FGL2 SASH3 IL18BP IL12RB1 LILRB1 OASL DDX60 SLAMF7 ITK PDCD1 IL2RB ZBED2 HK3 CCL13 LAP3 CYBB RHOH BCL2A1 TAP1 CD4 HLA-DPA1 CD5 PRF1 SPOCK2 BST2 CCL18 IFI44L SIGLEC1 SLAMF8 HLA-DRB5 TRIM22 ETV7 MNDA JCHAIN SAMSN1 BIRC3 BIN2 APOBEC3H MMP7 B2M FOLR1 GBP4 RSAD2 SLC7A7 HLA-A GPR84 SPIB C1QC NCKAP1L IL15RA ID4 HSH2D APOL1 GZMH MZB1 PLAAT4 CD2 EGFL6 PARP9 P2RY10 GPR183 LCK IFI35 LYZ CXCL13 CD6 SELPLG WARS1 OAS1 GNLY FCGR1A SNX20 GZMB HLA-G IRF1 XCL2 CD96 SAMD9L XIRP1 LILRB4 BATF HLA-DRB1 CCL7 ISG15 AQP5 CALHM6 HLA-DPB1 CHIT1 CMPK2 CD247 CXCR6 HCK RTP4 IRF4 SOCS1 CD69 HAVCR2 C3AR1 C1QB TFEC SCGB2A2 TNFSF10 IGSF6 CLEC10A P2RY13 APOL4 RARRES1 ZAP70 GBP5 BATF2
Column: Table_3.XLSX-Table_S3_1-Table_S3_1_DEGs_in_the_2_clusters_of_TNBC
Caption: downregulated genes were identified in the volcano plot (C1 vs. C2; Figure 3A and **Supplementary Table S3**)  Click here for additional data file

Genes (498): CENPB SLC33A2 APRT SRP14 AURKAIP1 NT5DC4 CFAP184 PDE2A MMAB COX14 FAM240A GSAP ENPP7 GZMB ATP6V1H GDF5 CEACAM1 CRYBB1 SORCS2 CLSTN3 MTFR1L GPLD1 C1S SCAMP4 IGFL1 NT5DC2 BTF3 STAB1 RLN1 DIPK2B LDB2 MRPS2 BATF2 TPPP3 POU5F1 MRO RABEP2 MAF1 G6PC3 PLXDC1 TOLLIP IL21 PAGR1 RGPD5 PODN EGFL6 EXOC8 C2CD2L STUB1 LRRC37A3 REEP5 SPRYD3 GRWD1 IVD SNX10 SLC61A1 HSD11B1 MIER2 PPA2 ITLN1 TMEM150A PPT2 SURF6 FHOD1 NOTCH4 PIGQ ZFAND2A HYAL1 KLHL23 IL12RB2 MUCL1 PCDH12 GTF2H2 PLAC9 PLEKHJ1 NIBAN2 HGH1 GUCY2C URM1 THSD1 TMEM88 TMEM218 GBP5 ISLR2 FMNL2 HLA-DOB RMDN3 APOBEC3F POTEJ CWC22 GAREM2 GLDC AVEN TMEM80 HSPB1 MAPK15 SDSL PLS1 SIAE SETD9 KLHDC7B C1R ARHGEF33 INAFM2 EFNB2 TOR2A NHERF2 PKNOX2 RPUSD2 HIC1 EPB41L4B NUDT22 LMX1B GPIHBP1 PNPLA2 TMEM129 MMS22L PSD3 UBE2L6 GRIK3 ZNF678 STK16 LAMTOR2 SPRR3 CLEC11A ABHD17A URB2 TAP1 GNB2 ATP5F1D HES5 AP2S1 GATD1 VPS18 CWH43 SPINT1 ZNF703 DNAJB7 SEPTIN3 CXCL10 CLEC2D ABCG4 ASF1A COPZ1 TNFRSF13C YPEL1 CCL5 GBP1 PAXX C11orf96 HBA2 UROD ZBED2 KCNC3 SEL1L3 INKA1 CRADD BOLA2B PLOD2 TWF2 TNFRSF8 ADAM15 CYTL1 COASY EIF4EBP1 ELOVL1 EXOC3L2 MAPK3 VIP ETV7 CFHR1 DDX19B VPS26B GRINA FOXD4 FAM110A GLI4 ZSWIM7 IVL ZNF750 LMF1 RPL18 SLIRP SMTNL1 CXCL9 BFSP2 PDCD1LG2 TIMM17B POTEE ARTN BCL2A1 ALDOA FABP7 SERTM2 WARS1 SSU72 THY1 RPAP1 AKAP5 ATG101 CCL4 PLVAP MUL1 CRACD KLF16 E4F1 ECHDC1 SLC27A2 ZNHIT1 HACD1 CD38 GPN2 CIRSR TNIP2 SLC2A8 C1orf159 DALRD3 TMEM255B HNRNPU HEYL RAB44 WNT7B AMDHD2 FAM184A GJA4 KLK12 TIE1 LYPLA2 ZNF730 CCDC61 DNAJC17 AGBL2 ACAP3 SP3 COX7A1 EIF2B2 AK1 FAM43A TMEM250 JAKMIP3 GALNT13 MYH6 MS4A4E NDUFV3 TMEM102 UBE2J2 KDM5A ZNF670 FAM241A COMTD1 XRRA1 CEP70 ATP6V0B NUBP2 CSAG3 DESI2 TMEM38B ABCB8 TTC12 QTMAN RIN1 POLR2E RPUSD1 AHCTF1 BET1L CCL7 COQ4 PLEC MMEL1 ASB6 NFE2L3 COX20 LRRC8D TIMM13 TKT SMAGP SERF2 CERCAM IFT172 TMEM259 DGCR6 EI24 PRXL2B CATSPER3 NXN MLIP ALG1 CIAO3 HIGD1B THEM6 GRK4 EXOSC4 EIF4EBP3 PMPCA MON1A BCKDK PLA2G2D SNAPC4 MRPL36 ENPEP GAL3ST1 NAPRT TRIM59 SH3GL1 CXCL11 NANS NPRL2 TBCA LRRC37A FOXQ1 CHST7 CPLANE2 SSNA1 HES2 PEG10 ZMYND19 LAMP3 MVK PPP4C R3HDM4 C19orf25 TRAPPC6A CYC1 DUOX1 CLEC3B LRGUK RHOT2 GLIPR1L1 NECTIN4 ACOX3 SOD2 RAB2B ERMARD NDUFS6 LRRC32 THOC1 KCNK6 PRSS12 ANTKMT TIMM8B NTMT1 OTX1 CEACAM5 FOXS1 FADS1 LPO IPO13 TMEM134 APOL6 PXT1 TSTD1 BCL6B ZFPM1 RIOK2 SFRP4 DDRGK1 NSMCE1 ITGB3 MRFAP1 MBD3 CHML GABRD ZNF620 BCDIN3D CHPF CCDC77 ROBO4 PUSL1 IFNG KLHDC8B IFT43 IDO1 ATP5PF CFB NAGLU AP1S1 SSX2IP COL5A3 GNA11 SLC2A12 ENOSF1 LMO2 PSPN CLEC4E NPDC1 EXO1 RHOV LGALS3BP PDCD1 COX4I2 OR51E1 TFPI ZNF564 KLRD1 ZFYVE19 NLRX1 FHIP2B EHD1 CYB561D2 ZNF644 DCTPP1 MRPS26 NDUFAF2 SLC39A4 SLC52A2 BCO1 PDK1 TMEM141 TBXA2R SDF4 PSAT1 IER5L PLK3 PDGFRB COCH CD151 APEH RGS3 ITPKC PPFIA3 FBXL6 INTS12 CNST NPR1 MAP2K3 SRRM3 DPM2 LHX5 LRRC47 SLC35H1 CCL25 COPS9 FAM161A PGF DGAT1 CXCL13 JHY SP6 PGRMC2 ATRIP DLL4 TBC1D24 UQCR11 SLC37A1 HEATR1 MRAS B3GALT6 MRPS27 CPTP HECTD3 PKP2 RGMB TBX6 BCAP31 TUBG2 PPP1R14D LGALS8 CEP170 SPIRE1 EMC3 TMEM40 FAM124B ENDOG TCTA PSMB7 TMEM233 TREM2 SPRR1A ANKIB1 ABHD14B PHKG2 ENTR1 GPR19 VPS28 OSBPL5 ATAD3A GBP7 PCDHB9 COL18A1 REXO2 TTLL11 INTS11 TMEM115 NCOA6 PCDH1 SDC1 MPDU1 SPA17 MOB2 HDHD3 RBMXL1 ESAM LMO4 WNT4 ROBO3 SLC27A4 APOBEC3C GFUS
Column: Table_1.XLSX-Table_S1_1-Table_S1_1_Lists_of_prognostic_genes_were_identified_in_TNBC
Caption: 20 genes (as determined by the univariate Cox analysis) are presented in Figure 1A (**Supplementary Table S1**)  Click here for additional data file

Genes (14): CCL25 CXCL13 IL12RB2 CCL5 GDF5 CCL7 IFNG CXCL9 IL21 TNFRSF8 CXCL11 CXCL10 TNFRSF13C CCL4
Column: Table_1.XLSX-Table_S1_6-Table_S1_6_List_of_14_cytokine-related_genes_in_KEGG
Caption: 20 genes (as determined by the univariate Cox analysis) are presented in Figure 1A (**Supplementary Table S1**)  Click here for additional data file

Genes (132): ATP5F1D MAPK15 LMO4 BCL2A1 SRP14 KDM5A TMEM115 NAPRT CYC1 PUSL1 G6PC3 SLC27A2 COASY GBP5 BOLA2B GNA11 GRWD1 HEYL DALRD3 ELOVL1 CIAO3 SRRM3 SPRR1A MMS22L RAB2B GLI4 SEL1L3 HSPB1 AURKAIP1 PAGR1 MUCL1 LHX5 RPUSD2 RGPD6 TOLLIP ISLR2 GJA4 UQCR11 NPR1 ATP6V1H TMEM129 GNB2 ETV7 NDUFV3 UBE2L6 LGALS8 ZNF730 SURF6 IVL REXO2 CXCL13 WARS1 RHOV LDB2 PODN SLC33A2 CXCL9 MVK ATP6V0B GATD1 IFNG ACOX3 ATP5PF CPTP EHD1 ALDOA MBD3 COPZ1 BATF2 SMTNL1 TTC12 TRIM59 EIF4EBP3 PLK3 CXCL11 LRRC8D CD151 ZNHIT1 WNT7B GZMB PKNOX2 GBP1 STUB1 IVD RIN1 ALG1 SDSL SIAE ENDOG LMO2 TIMM8B COX20 CYB561D2 DNAJC17 FOXS1 ATAD3A CCL25 FOXQ1 MYH6 EXOSC4 TUBG2 IL12RB2 CEP170 RPL18 PDGFRB CCL4 SLC2A8 RABEP2 LAMTOR2 UBE2J2 HSD11B1 PPA2 SSX2IP RMDN3 PLS1 ESAM SLC27A4 CRYBB1 MRPL36 SDC1 EFNB2 HGH1 INTS11 EIF4EBP1 DUOX1 POTEJ LMF1 AK1 COL5A3 ADAM15 CWC22 HBA2
Column: Table_1.XLSX-Table_S1_7-Unnamed_1
Caption: 20 genes (as determined by the univariate Cox analysis) are presented in Figure 1A (**Supplementary Table S1**)  Click here for additional data file

Genes (183): BCKDK FOXD4 SP3 COX4I2 COASY RIOK2 AP2S1 ASF1A TTLL11 ENDOG SSU72 AP1S1 PLK3 PDCD1LG2 LAMTOR2 HEATR1 INTS11 MRPS2 RPL18 ZNF644 LRRC47 KLRD1 NDUFS6 ZNF678 BCL6B GLDC POTEE COL5A3 WARS1 NPRL2 CXCL11 PPA2 ISLR2 PSD3 CXCL13 TAP1 CPTP CWC22 SURF6 SNAPC4 PLS1 ATP6V1H PSMB7 FADS1 PLEC MRPS26 ZBED2 SRP14 TIMM8B LMO2 ANKIB1 RHOT2 LRRC8D CD38 TNFRSF8 LRRC32 GPIHBP1 DUOX1 EI24 KLF16 COX14 IFT43 SFRP4 E4F1 LRGUK PHKG2 COPS9 CCL5 GRWD1 LMX1B LMO4 MVK HNRNPU MAPK3 BCAP31 PEG10 SOD2 AURKAIP1 TIMM17B GZMB PDCD1 ITLN1 GALNT13 ECHDC1 ZNF670 TIE1 IPO13 SH3GL1 EXOC8 POLR2E IFT172 CEACAM5 BET1L NPR1 POTEJ PLOD2 GLI4 MRPS27 ZNF730 SPRR1A RAB44 HIC1 CIAO3 PPP1R14D TKT DDX19B NUBP2 MRAS CXCL9 NT5DC2 POU5F1 TTC12 UBE2J2 ZFAND2A STUB1 IL21 ENOSF1 HBA2 GNB2 NCOA6 TNFRSF13C BFSP2 CEP70 ITPKC COX7A1 EIF4EBP3 COPZ1 PODN NOTCH4 ATAD3A MAP2K3 DNAJC17 ASB6 LHX5 LGALS3BP AK1 INTS12 APRT CPLANE2 UQCR11 GBP5 PDE2A IFNG EFNB2 PKP2 ZFPM1 TWF2 GRIK3 SPA17 CLEC3B APEH CCL4 PDGFRB IDO1 MRPL36 DNAJB7 EXO1 PMPCA TIMM13 SPRR3 TUBG2 ELOVL1 TBX6 ITGB3 RLN1 VIP NDUFV3 SLIRP MMAB SP6 AHCTF1 EIF4EBP1 ATP5F1D MAPK15 CCL7 ZNF620 XRRA1 PSAT1 THOC1 ALDOA LDB2 ATP5PF CXCL10
Column: Table_1.XLSX-Table_S1_7-Unnamed_4
Caption: 20 genes (as determined by the univariate Cox analysis) are presented in Figure 1A (**Supplementary Table S1**)  Click here for additional data file

Paper: PMC10275569
